Gene lists read by software from the paper's tables and supplementary files (Rummagene). Names were converted to human gene symbols, whatever the organism studied; row order is not kept.

Genes (7): PSAT1 MBNL3 UHMK1 HK1 TBP PTPN11 PXN
Column: hc9-7-e00155-s001.docx-1-Genes

Paper: PMC10270559
